Paper: PMC11668756
Source: Rummagene, which extracts columns of genes from supplementary tables. Genes are given as human symbols even where the study used another organism, and not in the table's order.

Column: Table1.docx-15-E_Proteasome-PG
Genes (40): ARIH1 KCMF1 NGLY1 NPLOC4 OTUB1 PSMA1 PSMA2 PSMA3 PSMA4 PSMA5 PSMA7 PSMB2 PSMB3 PSMB4 PSMB5 PSMB6 PSMB7 PSMC2 PSMC3 PSMC4 PSMC5 PSMC6 PSMD1 PSMD11 PSMD13 PSMD3 PSMD4 PSMD6 PSMD7 RBX1 RNF181 RNF34 RNF5 SIAH1 UBC UBE3C UBE4A USP20 USP22 USP3
